Paper: PMC3476533
Source: Rummagene, which extracts columns of genes from supplementary tables. Genes are given as human symbols even where the study used another organism, and not in the table's order.

Column: main.nxml--Human_JmjC_proteins
Genes (25): JARID2, JMJD1C, JMJD4, JMJD6, JMJD7, JMJD8, KDM2A, KDM2B, KDM3A, KDM3B, KDM4A, KDM4B, KDM4C, KDM4D, KDM5A, KDM5B, KDM5C, KDM5D, KDM6A, KDM6B, KDM7A, KDM8, PHF2, PHF8, UTY
